Source: Rummagene, which extracts columns of genes from supplementary tables. Genes are given as human symbols even where the study used another organism, and not in the table's order.

Genes (10): F12, F10, F2, F3, ATP5PF, F9, F5, F7, F11, F8
Column: ijn-17-6221.nxml--Formular_Name; ijn-17-6221.nxml--Unnamed_0
Caption: extremely low viscosity (F1, F6). The viscosity of all emulsion samples is presented in **Table 3**  Viscosity of Squalene-Based Oil-in-Water EmulsionsF1F2F3F4F5F6F7F8F9F10F11F12F13F14F15

Paper: PMC9749031
